Source: Rummagene, which extracts columns of genes from supplementary tables. Genes are given as human symbols even where the study used another organism, and not in the table's order.

Genes (744): PLXNB3 CCL5 XCL1 LIF TGFBI COL11A2 LTA C1QL3 LAMA1 CSF3 LGALS3 SDC4 LAMB3 SVEP1 FCN3 IFNW1 NTN3 LTBP4 LGALS1 LUM CLEC1A CLEC4E AMH KY MEGF10 CLEC2L SERPINH1 PCSK6 FMOD COL6A2 CCN2 ISM1 ESM1 FST IFNA8 ANXA7 IL34 CCL1 MMRN1 PPBP IBSP COL9A3 CCL4 GDF10 BGLAP SERPINE1 PRSS12 RSPO3 S100Z THSD4 SERPINA5 CCN4 NCAN MEGF9 FAM20A SERPINE2 S100A11 MMP15 TGFA CCL2 F10 ADAMTS13 BCAN ASTL VWA7 TNFSF13 COL9A1 SRPX2 BMP5 EGFL7 NELL2 BMP4 VEGFA CLEC11A S100A8 HPSE2 CRISPLD1 CLEC2B TECTB VWA3B PLXNA4 COL23A1 COL25A1 DMBT1 SMOC2 TSPEAR POSTN LGI3 WNT2B TGFB1 P4HA2 SERPINB9 GDF1 CLEC12A IL16 TLL2 CRIM1 LTBP3 THBS2 MMP2 IFNG SPON1 GDNF WNT3 COL5A1 MFAP4 CRLF1 C1QTNF2 OGFOD2 CRELD1 CD209 INHA TGM4 TNFSF12-TNFSF13 FGF14 ADAMTS18 SDC2 EFEMP2 MXRA5 NID2 MEGF6 TSKU ADAMTS17 CRIPTO BMP2 FBLN2 LAMA3 LAMC1 CLEC2D CHRDL1 C1QL4 FCN1 C1QC NRG4 SERPINB1 COL4A5 C1QTNF9B CTSC P4HA3 SNED1 ECM1 LAMB1 ADAMTS6 CTSK RELN MSTN ADAMTSL1 HYAL2 MFAP3 COLQ GDF11 SFRP2 CXCL10 HTRA3 THPO ITIH2 C1QB PDGFD EFEMP1 SFTPD MEPE COL20A1 TNFSF10 WNT4 TGFB3 PLXNC1 COL13A1 WNT10A TGFB2 EGLN1 GPC4 SDC1 CLEC7A MEGF8 MGP VWC2L FBN1 CLEC4D ADAMTS19 F13A1 EMID1 C1QTNF1 IGFBP7 S100B MFAP1 OPTC CCN5 SEMA6B LGALS9 LTBP1 NGF LEFTY1 ADAMTSL4 LOXL2 ANXA3 PDGFC PLXNA2 COL4A2 CHRD ANGPTL7 ADAMTS14 IL1B SEMA4C COL9A2 LAMC3 FGF4 COL6A3 SEMA3B EMILIN3 COL21A1 FBLN5 ARTN HPSE AMELX PLXDC1 FNDC1 PLOD1 WNT6 IGF2 FAM20C ADAMTSL5 C1QTNF4 OSM IL17D NTNG1 VWCE AGT SEMA4F GDF7 PCOLCE2 S100A4 ADAM12 CLEC5A KAZALD1 BMP1 MMP25 SPP1 SEMA7A NPNT S100A1 WFIKKN2 NID1 HTRA1 IL11 EMCN COL8A1 MMP14 COL3A1 NRG3 GPC5 HRNR BSPH1 ASPN IL17C SEMA4B LGI2 MMP24 SERPING1 LGALS13 FBN3 SDC3 MMP17 C1QL2 IGF1 IL22 CTSZ MFAP2 SEMA3D RSPO4 ADAM8 ANXA9 CHAD ANXA10 IMPG1 CX3CL1 VWA2 LMAN1L S100A6 ISM2 EDIL3 ADAM11 FGF20 CFC1 TIMP1 FLT3LG ABI3BP INHBA HYAL1 COL4A4 LTBP2 CXCL1 NTF3 AREG SERPINA3 ADAM9 CLEC18A TECTA HBEGF CCL4L2 GPC1 CXCL6 VWDE COL4A6 OMD SEMA5B IFNK VEGFB PLAU WNT9A HCFC2 ITIH5 FGF1 TNFSF18 TNFAIP6 NDNF DPT ANGPT2 CRELD2 CSTA ADAMTS7 COMP ADAMTSL2 COL15A1 TNFSF15 CXCL12 IL7 FGF18 PLXND1 FAM20B TNFSF14 FRZB XCL2 IL17B CRLF3 CBLN2 FN1 MASP2 LAMA2 COL10A1 SEMA4D FBLN7 SFRP4 PF4 COL8A2 PLOD2 LOX PLXNA1 MUC20 LGI4 SPON2 FGF11 TNXB PIK3IP1 WNT11 ADAM28 COLEC12 ADAMTS3 CCN6 CTSL EGFL8 WNT9B C17orf58 CTHRC1 ANGPTL6 BRINP3 COL28A1 PLXNA3 ADAM15 INSL5 SPOCK3 PAMR1 HMSD OGFOD1 SCUBE2 ANXA6 CXCL2 COL11A1 ADAM19 TNFSF8 ADAM10 FGF22 ANGPTL4 SERPINE3 OTOL1 SEMA3F DCN IGFBP5 COL7A1 COL5A2 FGF12 GDF15 PARM1 S100A10 BMP6 S100A16 MMP7 CLEC14A ADAMTS8 NRG1 CLEC18B GDF5 WNT7A BMP3 IL6 CTSO CCN1 PDGFA COL12A1 DHH S100A12 TNFSF12 PZP LOXL1 SPARCL1 COL24A1 SERPINA1 VCAN SERPINF1 SEMA4G PLXNB1 HAPLN3 SERPIND1 EBI3 IL24 BDNF LAMA4 IGFBP3 SPOCK1 NGLY1 FGFBP3 LMAN1 PLXNB2 PDGFB POMZP3 IGFBPL1 LAMA5 ADAMTS15 SBSPON HCFC1 VEGFC MMP19 MATN2 WNT10B IL5 VWA1 SCUBE1 IFNA6 TGM2 LGALS8 COL18A1 S100A9 FASLG SEMA3C MMP8 PXDN ANXA1 CRHBP TNF ADAM17 IL15 PODN KITLG MMP10 CLEC17A SEMA4A CTSD ANXA2 SERPINI1 WNT7B PRELP CLEC9A SRGN SEMA6C THBS3 WNT8A CCL28 ADAMTS10 CTSB MDK ADAMTS4 CSF1 ELN HTRA4 ANGPTL2 COCH GPC6 PLOD3 ANGPT1 MMRN2 ANGPTL5 ADAM33 WNT5B HMCN1 CBLN1 COL4A3 BTC CLEC4F MMP28 GDF9 ADAMTS16 SEMA3G MFAP5 CTSS CFC1B EMILIN2 AEBP1 PCSK5 GREM1 FGF9 LGALS12 CLEC3B CTSW WFIKKN1 SULF1 ADAMTSL3 ADAMTS9 CCL26 ADAMTS5 CLEC3A ANXA11 FBLN1 CPAMD8 BMP7 FGF10 CCL19 P4HTM ELSPBP1 FGF7 CILP2 IFNA13 GAS6 SEMA6A COL16A1 TIMP4 C1QL1 BMP8A P4HA1 CHADL S100A3 SFRP1 IFNA21 MMP16 LOXL3 CBLN4 VWA5B1 A2M PCOLCE LGALS16 TLL1 CLCF1 COL14A1 OGN CTSF HSPG2 EGLN3 IGFBP2 INHBB IL26 VWA3A COL26A1 CLEC19A SEMA5A IFNA2 CNTF NTNG2 COL6A1 ZP2 SFRP5 FGFBP2 IGFBP4 FGF17 IL12A FGF3 PF4V1 ACAN HAPLN1 FGF13 ADAMTS2 IFNA5 SLPI COL2A1 PSPN VWA5B2 CSTB GPC3 SFTPB SEMA3E EGFLAM IFNE ADAM22 ADAMTS1 IL10 MASP1 IL18 TNC EYS LAMC2 FREM1 HGF FGF5 FRAS1 NODAL CXCL11 SERPINB6 TNFSF4 CST3 ANGPTL1 OVGP1 FGL2 CLEC4G C1QA CLC ANXA13 TNR PODNL1 NTN5 SPARC VWA5A SEMA3A FGF16 SHH PGF C1QTNF3 PLXDC2 COL19A1 COLEC11 NTF4 TIMP3 C1QTNF8 CBLN3 HHIP RSPO2 WNT2 S100A13 SLIT3 ADAM23 PAPLN CST7 ZFP91 LAMB2 HAPLN4 PTN GLDN COL4A1 MMP11 ADAMTS20 CTSH CCL8 TINAGL1 CXCL8 CXCL9 LGI1 CD109 HYAL3 FGF8 SLIT2 ANXA5 ST14 TNFSF9 COL5A3 EGF AGRN COL1A2 CRISPLD2 CXCL3 PRSS3 BGN CTF1 CCBE1 AMBN CSPG5 MUC1 COL1A1 WNT1 BMPER GDF6 CTSA ADAMTS12 SEMA6D CLEC10A EDA MUC5AC COL27A1 TNFSF13B NELL1 IL9 ELFN1 PLAT COL22A1 BRINP2 MST1 NTN4 EGLN2 TIMP2 CLEC4A WNT5A MATN1 SPOCK2 FSTL1 IFNA1 ANXA4 TGM1 SLIT1 EMILIN1 THBS1 NRG2 FREM2 CXCL14 MATN3 ELFN2 CXCL5 WNT16 C1QTNF5 NTN1 BMP8B GPC2 CCL20 SRPX IGFBP6 VWC2 EPO ECM2 COL17A1 CCL3 ZP3 VIT CTSV FSTL3 LOXL4 MFGE8 THBS4 FGF2 CSPG4 SMOC1 SULF2 VWF MEGF11 HAPLN2 C1QTNF6 IL1A FREM3 FNDC7 WIF1 SERPINB8
Column: 41467_2021_24775_MOESM8_ESM.xlsx-Fig_1-Unnamed_13; 41467_2021_24775_MOESM8_ESM.xlsx-STable_2-Unnamed_7

Genes (659): CCN5 IL24 WNT6 ADAMTS16 COL9A2 ANGPTL1 IFNW1 IGFBP2 GPC5 PF4V1 IFNA5 SEMA5A TNFSF18 ADAMTS19 FGF5 FGL2 ADAM12 SERPINE2 PCSK5 IFNA13 GDF6 LMAN1L LTBP1 SLIT1 CHADL SEMA7A OVGP1 CLEC18A LGALS13 CXCL10 SERPINF1 HYAL2 OTOL1 CLEC14A CCL5 BTC SEMA4C BRINP2 PDGFC ABI3BP EFEMP2 BMP2 SPOCK2 GDF15 MASP2 CRLF3 BMP8B CXCL1 PLOD2 CSF1 NTNG1 NRG1 IL1A ANXA13 ADAMTS1 ADAMTS8 PODN P4HA1 SERPINB1 KITLG CCN2 IL26 ZP2 ISM1 CBLN2 C1QTNF9B MASP1 SLPI TIMP4 SERPINI1 CTSH MMP2 AEBP1 LGI2 ADAMTS18 THBS4 NTN1 MMP19 BMP6 MDK EGFLAM WNT7B CLEC17A CTSC MEGF10 ADAMTSL4 FAM20B CHAD HCFC2 SFRP2 PLXNB2 FGF18 LOXL2 LGALS3 CLEC9A HMCN1 PLXDC1 MMP14 MMP15 ANXA3 IFNK CLEC4E SERPINA3 INHA MFAP2 P4HTM ADAM10 PLAU WNT16 FGFBP2 CTHRC1 PLOD1 OPTC SEMA3C ADAM11 IFNA6 C1QTNF8 IL17B SERPING1 WNT2B COL22A1 C1QA ADAMTS9 FNDC1 HAPLN4 ADAMTSL1 VWC2 MMP17 ANGPT1 IL17C CXCL3 CTF1 CLEC2D MFAP5 C17orf58 P4HA2 CCL19 VWF TNFSF12-TNFSF13 COL8A1 MMP24 TNFSF14 ECM1 IL16 HTRA4 TNFAIP6 WNT5A SFRP4 C1QB COL28A1 CTSF MMP16 TGM1 WNT2 WNT4 SERPIND1 ADAMTS5 CXCL2 THPO MEGF9 ADAM33 INHBB FGF17 COL17A1 LOXL4 SPP1 SNED1 S100Z PDGFB INSL5 ELSPBP1 IL11 SMOC1 F13A1 GDF9 NRG3 CLEC3A FREM2 IL17D MUC5AC SPOCK3 INHBA ZFP91 EGLN1 CLEC7A NTNG2 LGALS16 LIF PTN TNFSF15 DMBT1 CRHBP CCL8 IGFBPL1 IFNA21 IL12A COLEC12 IGFBP7 COL8A2 S100A11 TIMP2 SPON1 SULF2 CRISPLD2 NELL1 FGF11 COL13A1 TNFSF4 FGF14 EGFL8 HTRA3 FGF2 COL11A1 IL6 PCOLCE2 SEMA6D NTN5 ADAM17 CTSO COL9A1 SPON2 IFNA1 BMP5 FREM3 COCH CSF3 F10 MEGF6 LAMB3 FAM20A SPOCK1 CRIPTO LGI4 FGF22 SFRP5 TNFSF8 ELFN2 VWA5B2 ESM1 FBLN2 THBS3 VWA3A LEFTY1 PGF C1QL4 KY CLEC4D ST14 BGLAP BDNF CRIM1 COL9A3 ANXA10 TNFSF12 ASTL ANGPTL2 CTSZ FGF8 WIF1 FRAS1 C1QL2 S100A8 SDC3 ANGPTL4 AMH PLXNB3 COL5A3 COL25A1 GAS6 DPT CFC1B CCL20 HBEGF HAPLN2 NTN3 PLXNC1 SEMA6C SEMA6A HYAL1 CXCL12 AREG GDF11 MUC1 HPSE2 CCBE1 CST7 CCN4 CBLN3 LGALS8 CTSK TGM4 ADAM8 PARM1 SERPINB6 NODAL CLEC11A TLL1 CXCL8 S100A16 CLCF1 PIK3IP1 P4HA3 COLEC11 FST ANGPT2 ADAM19 ANGPTL7 S100A6 COL5A1 CCN1 FSTL3 MUC20 IL18 IL10 WNT9A EGLN3 SMOC2 ADAMTS14 CHRDL1 C1QTNF2 COL26A1 IL9 EBI3 C1QTNF1 ACAN SLIT2 WNT3 FREM1 COL4A3 BMP8A RSPO4 AMELX HCFC1 SFTPB S100A3 FNDC7 CNTF S100A9 MMP7 CTSW VWA5A IL7 MST1 CCL4 LTA ADAMTS7 FBN3 CTSS EDIL3 MMP11 COLQ GDF1 CD109 S100A4 SERPINA5 SRPX2 ARTN IMPG1 XCL2 SDC2 NELL2 CLEC2L C1QTNF4 ADAMTS17 RELN COL21A1 IGF2 CTSL CD209 GPC3 TSPEAR WNT9B ELFN1 BMP3 LMAN1 VEGFC S100A12 CRISPLD1 FRZB VWA3B COL2A1 WNT11 SEMA4A TGFB1 CCL2 GPC6 VIT WFIKKN1 SPARC CXCL11 WNT5B PLXDC2 MEGF11 IL1B CXCL9 PRSS3 ADAMTSL2 FGF13 NPNT IFNA2 CLEC18B BMP4 EYS PLXND1 CBLN1 BRINP3 EPO SCUBE1 COMP HGF BMP7 TNFSF10 LTBP3 GDF5 PCOLCE FAM20C TECTB ADAMTS4 DHH BMPER IGFBP6 PDGFA IGFBP5 ADAMTS6 MFGE8 PLXNA2 SEMA3E MFAP1 VWC2L IL22 C1QTNF3 CXCL5 GDF10 CILP2 CLEC12A COL11A2 ELN CX3CL1 C1QTNF5 ITIH2 IFNA8 MATN3 COL19A1 ADAMTSL5 COL10A1 FCN3 ANGPTL6 CRELD1 MEGF8 THBS1 PF4 CLEC4G GDNF FGF3 VWA2 GREM1 SVEP1 NGLY1 HTRA1 ADAMTS2 WNT10A SRGN VEGFA OGFOD1 PLOD3 FGF12 COL27A1 NTN4 PRSS12 PCSK6 ZP3 PPBP CRELD2 ADAMTS13 TGFB2 TSKU THSD4 PODNL1 VWA5B1 COL20A1 SEMA4D CLC FGF4 LOXL1 MMRN1 POMZP3 IL34 OGFOD2 EGF RSPO3 KAZALD1 SEMA4G SHH SCUBE2 VEGFB PLAT BSPH1 ADAMTS15 NRG4 CHRD VWDE CLEC2B IL15 GLDN CLEC10A IGF1 ADAMTSL3 PSPN TNF MMP25 SEMA3A FGF10 FLT3LG IGFBP4 PZP NRG2 SEMA3G TIMP1 CCL4L2 IGFBP3 SEMA3D MMP10 RSPO2 WNT1 HMSD CBLN4 GPC4 HPSE CRLF1 CLEC4A ADAM9 EDA PAMR1 WNT7A COL4A5 LGALS9 MFAP3 CLEC1A LOXL3 CCL26 FGF20 TGFB3 COL16A1 C1QTNF6 SEMA4F CPAMD8 OSM FGFBP3 CSTA HAPLN1 ECM2 ADAMTS20 EMILIN3 SEMA5B SDC4 ANGPTL5 FGF9 IBSP CCL3 SEMA3F SFRP1 ADAM28 CTSV ISM2 LAMC2 MATN1 HAPLN3 NTF3 FASLG COL4A4 C1QL3 NGF CCL1 FGF16 ADAMTS12 ADAM15 FGF1 SULF1 COL5A2 MXRA5 TECTA CCL28 AGT LTBP4 LOX CCN6 CLEC19A COL7A1 COL4A6 IFNG VWCE SFTPD OMD FSTL1 TGFA CFC1 TIMP3 SLIT3 CSPG4 GPC1 EMCN CLEC4F PDGFD XCL1 SERPINB9 CLEC5A EGLN2 IL5 WFIKKN2 SERPINE3 WNT8A GDF7 NDNF HYAL3 WNT10B NTF4 SERPINE1 ANXA9 ANXA11 TNFSF9 MEPE CXCL6 VWA7 SEMA4B TLL2 SERPINB8 TNFSF13 CTSA AMBN MMP28 S100A10 SEMA6B THBS2 COL23A1 HRNR COL24A1 LTBP2 EMID1 BMP1 SERPINA1 LGALS12 PLXNA3 HHIP MSTN MGP MMP8 SRPX FBLN7 TNFSF13B IFNE ADAMTS3 COL3A1 ADAMTS10 CLEC3B C1QL1 CXCL14 FCN1 SDC1 FGF7
Column: 41467_2021_24775_MOESM8_ESM.xlsx-Fig_1-Unnamed_14

Genes (90): SEMA3B OGN ANXA7 LAMA5 LAMA1 TNXB PLXNA1 CTSD LAMA4 CST3 COL15A1 FGB FGG NID1 EGFL7 S100A1 TGFBI COL12A1 FBLN1 TINAGL1 ANXA6 ANXA4 COL6A1 ANXA1 POSTN A2M SERPINH1 C1QC CSTB TGM2 COL14A1 CSPG5 ADAM23 COL18A1 SBSPON FN1 NCAN COL6A3 FBN1 PAPLN LGI3 COL1A1 BGN FBN2 S100B LGI1 MMRN2 LAMB2 EFEMP1 LAMC1 VWA1 HSPG2 COL6A2 LAMC3 MATN2 EMILIN1 LAMB1 COL4A1 FBLN5 FMOD FGA PLXNA4 VCAN PRELP GPC2 TNC DCN COL1A2 LUM PXDN ANXA2 EMILIN2 MFAP4 LAMA3 PLG BCAN COL4A2 ASPN TNR SPARCL1 S100A13 ANXA5 PLXNB1 AGRN ITIH5 CTSB LGALS1 ADAM22 LAMA2 NID2
Column: 41467_2021_24775_MOESM8_ESM.xlsx-Fig_1-Unnamed_15; 41467_2021_24775_MOESM8_ESM.xlsx-STable_2-Unnamed_3

Genes (5): FBN2 FGA FGG PLG FGB
Column: 41467_2021_24775_MOESM8_ESM.xlsx-Fig_1-Unnamed_16

Genes (85): MFAP4 TGFBI S100A13 COL18A1 SBSPON POSTN LAMA2 PLXNA1 MMRN2 ANXA2 NID2 PRELP EGFL7 EMILIN2 AGRN C1QC ANXA5 ANXA4 CST3 EFEMP1 PLXNA4 S100A1 CSTB FBLN5 FBN1 NCAN LGI3 TNR VCAN S100B COL15A1 CTSB LAMC3 MATN2 COL1A2 NID1 COL4A1 HSPG2 PAPLN LAMA1 COL6A3 LAMA5 LAMA4 A2M COL12A1 LAMC1 ANXA6 TNC LGI1 ASPN ADAM22 OGN SPARCL1 TGM2 VWA1 FN1 COL6A2 LAMB2 PLXNB1 FBLN1 LGALS1 BCAN EMILIN1 FMOD TNXB DCN COL14A1 ANXA7 COL6A1 ANXA1 LAMB1 COL1A1 LAMA3 ADAM23 CSPG5 GPC2 PXDN ITIH5 CTSD SEMA3B TINAGL1 SERPINH1 COL4A2 LUM BGN
Column: 41467_2021_24775_MOESM8_ESM.xlsx-Fig_1-Unnamed_17

Genes (9): SPTB YWHAG GNAZ SPTBN2 DPYSL2 EPN2 CKB FSCN1 QKI
Column: 41467_2021_24775_MOESM8_ESM.xlsx-Fig_1-Unnamed_19

Genes (352): CNP TMOD2 PLXNB1 PPP3CA ATP2B3 ATP1A2 IQSEC2 NEGR1 PKP4 ATP1B2 KCNAB2 GFAP NTRK2 ARHGAP44 RGS7 NTM CFAP43 DTNA PPP1R1B STXBP1 PMP2 PCLO RAB3B ANK3 APLP1 PDE2A GABRB3 TRIM2 PRRT2 SH3GL2 MAP2 NCAM1 S100B GABBR1 RASGRF2 CPNE5 DLG4 SNCA SPTB KIF5C MAP1B DLGAP1 ALDOC NRXN3 KBTBD11 C2CD2L PRKCG PLP1 DNAJC6 RGS7BP DLG2 SYT2 DPYSL2 CADPS MADD PRKCB NRN1 RTN1 CADM2 CYP46A1 PALM SLC1A2 NEFM WASF1 CSPG5 ANKS1B NCDN PHYHIP MYO5A MAP1A NCALD DIRAS1 SCAMP5 AMPH MBP NPTX1 SYN3 KIF3A ELAVL2 ARF3 CAMK2B MAPT MOG DAAM2 IGSF21 ADAM23 SYT1 TNR MAP4K4 RUFY3 ATP6V1G2 ANLN LLGL1 ABR SLC2A13 PIP4K2A TAGLN3 MAPRE3 CARNS1 CKB TUBB3 KCNA1 KLC2 PXK TRIM3 ELMO1 ATL1 ATP9A GDA NSF SNAP91 ADAM22 CNTN2 ERC2 AP3B2 GDAP1 ADGRL1 RPH3A HOMER1 CIT NFASC EFR3B VAMP2 SVIP PHACTR1 ATP2B1 KIAA0513 PPP3R1 GRIA4 ARPP19 CAMKV PCSK1N NRCAM ATP2B2 DGKZ BCAN CAMK2A KIF21A PEA15 SYT7 GRM2 PTPRD DCLK2 CTNNA3 SLC12A5 DYNC1I1 SIRT2 SHC3 BCAS1 SLC6A1 YWHAG ASPA CDK5 SCN2A ABLIM2 FSCN1 LGI3 ADAP1 CNRIP1 SYT12 MTMR10 GRIN1 MAST3 NCAN SIRPA DIRAS2 RAB3C FABP7 GNG7 KALRN GPR158 SLC1A3 CLIP2 DNM1 KCNA2 IGSF8 CADM3 PDXP TTYH1 CRMP1 GRIA2 PTPRZ1 PSD3 CLDND1 PADI2 OPCML SPTBN2 SLC17A7 MAPK8IP3 CLASP2 RAB6B PI4KA CRYM PPFIA2 SYNJ1 FBXO41 GNG2 SNCB SGIP1 SCRN1 ICAM5 SLC25A22 PLLP CLSTN1 LANCL2 MAPK1 MAPRE2 CTNND2 CYFIP2 DPYSL5 MAG SORT1 GNAZ GAD2 MOBP STX1A ADD2 SYN2 RASGRF1 GDI1 MAP6 CTNNA2 SV2B BASP1 ERMN CNTN1 AQP4 CALM3 SNAP25 FSD1 INA CPNE6 SLC8A2 PHF24 TNIK ENO2 ACOT7 TUBA1A CORO2B VSNL1 VAMP1 EPB41L3 ROGDI ACSL6 L1CAM LHPP QDPR PRKACB PACSIN1 STX1B THY1 GNG3 SRCIN1 UCHL1 ANK2 GRIN2B AGAP3 LGI1 REEP2 SV2A RAP2A SHANK3 NCAM2 GPM6A DCLK1 GMFB MTCL3 AK5 AGAP2 SFXN5 STMN1 TPPP CASKIN1 DNM3 LINGO1 CPE BRSK1 SCD5 PREX1 DPYSL4 ENPP6 HEPACAM NEFH LANCL1 OMG GNG4 NAPB GPM6B SALL2 LYNX1 SH3GL3 HSPA2 SHTN1 NEFL CKMT1A FXYD6 CNKSR2 EPHA4 YWHAH EHD3 ATP6V0A1 DGKB SYN1 ACTR3B RTN3 FMNL2 NDRG3 PPM1E ADCY2 ARVCF NAPG NGEF BSN SLC30A3 PEX5L PGM2L1 CAMKK2 CACNB4 SPTBN4 SYNGAP1 P2RX7 ITM2C WDR47 CNTNAP2 PFN2 APBB1 SNCG NDRG4 CNTNAP1 GABRB2 GAP43 TUBB2A TUBB4A ENOPH1 MPP2 LRRC8B BRSK2 GAS7 CEND1 PRKCE HSPA12A LSAMP NCEH1 GNAO1 ATP1A3 MLC1 MTURN CAMK4 PAK1 RAB3A KLC1 SCG2
Column: 41467_2021_24775_MOESM8_ESM.xlsx-Fig_1-Unnamed_20

Genes (7): DPYSL2 SPTB CKB YWHAG GNAZ SPTBN2 FSCN1
Column: 41467_2021_24775_MOESM8_ESM.xlsx-Fig_1-Unnamed_21

Genes (345): KIF21A SIRPA HEPACAM PHF24 PTPRZ1 MAP1A FBXO41 SCD5 CNTNAP1 RTN3 ENO2 ANK2 SVIP ADAP1 ARPP19 CAMK2A SCN2A SV2B GABRB3 PADI2 APLP1 SYN1 MAP2 RAB3C DIRAS1 NRCAM SNAP25 MAST3 DLGAP1 TTYH1 PMP2 GNG4 PCLO PRKCG GAD2 AP3B2 ACOT7 ALDOC AQP4 DCLK1 GNG7 GRIN1 HSPA12A PDE2A SLC25A22 RUFY3 CKMT1A FSD1 TRIM2 IGSF8 PAK1 CSPG5 TUBB2A PLP1 NCAM1 QDPR THY1 NEFM SHTN1 TNIK RASGRF1 DPYSL5 RASGRF2 CPNE5 STMN1 SYT7 NTM SPTBN4 BRSK1 BRSK2 MOG AK5 CTNND2 AMPH NAPG MAP1B DPYSL4 BSN PDXP DGKZ FMNL2 SNCG SLC2A13 PFN2 ARF3 SRCIN1 GRIN2B BCAS1 CAMKK2 TRIM3 IQSEC2 TMOD2 SHANK3 RAB3A GRM2 NPTX1 MAP4K4 GPM6A ATP2B2 DTNA IGSF21 DLG2 CFAP43 CYP46A1 PPP3R1 MAG CADM3 LANCL1 ATP1A2 PPM1E NCAM2 OPCML SYNGAP1 MAPK1 DNM1 HSPA2 PLLP MYO5A ADGRL1 ATP9A ANKS1B SLC1A2 GNG3 GFAP SLC17A7 NFASC CARNS1 SORT1 TNR ADAM22 LHPP SYN2 GNG2 ATP2B1 PHYHIP YWHAH RGS7BP LANCL2 PHACTR1 GMFB TUBB4A CLDND1 APBB1 STX1B KLC2 MAP6 P2RX7 PREX1 ERMN TUBA1A CYFIP2 SFXN5 BCAN KBTBD11 LLGL1 GDAP1 CPNE6 CAMKV LSAMP CIT MAPRE3 LINGO1 CTNNA2 PCSK1N PLXNB1 MBP DCLK2 NGEF VSNL1 ITM2C OMG FXYD6 SCG2 NEGR1 RAB3B SHC3 MAPT KALRN PRRT2 ENOPH1 ABLIM2 MADD ELAVL2 DIRAS2 ACTR3B NRXN3 SCRN1 INA ATP6V0A1 PEX5L PALM RAB6B ATP2B3 CRYM NEFH ARVCF LGI1 MAPK8IP3 KCNA1 PEA15 DAAM2 AGAP2 ADAM23 CRMP1 CNKSR2 GRIA2 ATP6V1G2 PIP4K2A MTURN DYNC1I1 EPHA4 SYT2 SV2A CTNNA3 DNAJC6 L1CAM SYT12 CALM3 MPP2 PPFIA2 SYNJ1 TPPP ARHGAP44 KIF5C GAS7 VAMP1 ELMO1 ADD2 GDI1 SNCA CDK5 PPP1R1B GNAO1 DLG4 CNTN2 DGKB ERC2 CADM2 TUBB3 PPP3CA EPB41L3 SCAMP5 NCAN NDRG4 CLASP2 GPM6B MAPRE2 ASPA RTN1 PACSIN1 SIRT2 NTRK2 PGM2L1 VAMP2 MTMR10 KIAA0513 KIF3A WASF1 HOMER1 SLC1A3 REEP2 EHD3 ROGDI SH3GL2 PRKCE GAP43 CAMK4 KCNAB2 EFR3B NCALD PI4KA NAPB STXBP1 CACNB4 RAP2A PTPRD LGI3 SLC8A2 ENPP6 STX1A ADCY2 PSD3 GDA PRKCB GABRB2 NCEH1 NCDN KLC1 SYT1 SALL2 CADPS NEFL CNTN1 MLC1 DNM3 CEND1 SGIP1 LYNX1 SLC12A5 AGAP3 SLC30A3 CORO2B ANK3 SYN3 CNRIP1 ANLN FABP7 CLSTN1 RPH3A PRKACB SNAP91 ATP1B2 GABBR1 LRRC8B TAGLN3 CASKIN1 BASP1 SNCB KCNA2 MOBP PKP4 CAMK2B C2CD2L MTCL3 ATP1A3 RGS7 NSF NRN1 ABR CNP GPR158 S100B UCHL1 SH3GL3 SLC6A1 CNTNAP2 GRIA4 WDR47 PXK CPE ICAM5 CLIP2 NDRG3 ACSL6 ATL1
Column: 41467_2021_24775_MOESM8_ESM.xlsx-Fig_1-Unnamed_23

Genes (10): HSPG2 LAMC1 COL6A1 FGA FGG TINAGL1 FGB BGN LAMB2 COL6A2
Column: 41467_2021_24775_MOESM8_ESM.xlsx-Fig_1-Unnamed_43; 41467_2021_24775_MOESM8_ESM.xlsx-Fig_1-Unnamed_46; 41467_2021_24775_MOESM8_ESM.xlsx-Fig_1-Unnamed_49

Genes (8): LAMB1 LAMC1 LAMA1 LAMA3 LAMB2 LAMA4 LAMA5 LAMA2
Column: 41467_2021_24775_MOESM8_ESM.xlsx-Fig_2-Unnamed_9

Genes (15): HIPK2 STC1 LGI1 BCL2 PDK1 BCAT1 BMP7 ZFP36L2 BHLHE41 GPC4 IGF1 RBBP7 NDNF CPEB2 STC2
Column: 41467_2021_24775_MOESM8_ESM.xlsx-Fig_7-Figure_7c

Genes (84): CAMKV FOXP2 ADRA1A PDYN L1CAM MMP9 CHL1 NTSR1 NPAS3 HDAC10 SLCO5A1 SLC17A7 GPC1 EGR1 GRIA2 CHRM1 SLC25A27 VSNL1 ST8SIA2 TAC1 GRIN2D NTS STX1A DLX1 GABRB2 NPY GRM3 AJAP1 VAMP2 MAPT GPM6A GPR50 TSPO NRXN3 EPHA6 GAD2 FEZ1 NOTCH1 RGS8 GRIK5 GNAI2 GABRG2 ROBO2 CNR1 GRIK3 MYT1L ADRA2A NCAM1 GABRA5 SULT4A1 GRM4 PLXNA2 WWC1 ITIH4 NTRK3 GSTT1 SLC1A3 NUMBL GABRA1 RELN MAGEL2 CELSR1 PRODH GAD1 CYP2D6 GRID1 PTPRZ1 PPP1R1B BTAF1 CRHR2 MEGF10 ACSL6 PPP2R2B CPLX2 GRIA1 NRXN1 KCNJ10 GABBR1 PEA15 MLC1 ATP2B2 CHGA DNMT3B RASD2
Column: 41467_2021_24775_MOESM8_ESM.xlsx-SFig_8-Unnamed_6

Genes (44): MUC1 TUB MAZ ADRA2A GAD1 VEGFA GABRA3 TAC1 GABRB3 GABRG1 CACNA1H SLC6A1 ARX NTRK3 ST8SIA2 CAMK2B RELN DLX1 SHANK2 DLX2 CNR1 SYNGAP1 GABRG3 GAD2 SCN2A NPY NRXN1 DOCK3 TSPO GABRA1 PTPRZ1 STX1A ADCY1 RASGRP1 NLGN1 GABRA5 GABRA2 NR2E1 FOXP2 CYP2D6 PRKCB PPP1R1B CNTNAP5 MFSD6
Column: 41467_2021_24775_MOESM8_ESM.xlsx-SFig_8-Unnamed_7

Genes (15): ATP1A2 GRM4 GABBR1 GABRA5 SCN2A GSTT1 KCNJ9 CACNA1H KCNJ10 GABRG2 PDYN CACNA1I GABRA1 KCNQ3 GABRB3
Column: 41467_2021_24775_MOESM8_ESM.xlsx-SFig_8-Unnamed_8

Genes (33): TYW1B CHST4 TBC1D1 DSCAML1 SPHKAP CNTNAP5 GRIA1 KCNQ3 PROCR SYNPR RAP1GAP2 CA12 NFIB NPY CHRM1 CELSR1 HDAC9 PPM1K NOL4 SPATA13 PHLPP1 KIRREL3 C11orf87 SHB MMP9 NFIA LZTS1 ADCY2 DLG2 AGER FAM163B ATP2B2 PID1
Column: 41467_2021_24775_MOESM8_ESM.xlsx-SFig_8-Unnamed_9

Genes (207): ALDH1A3 AFF1 ZNF503 DMRTA2 PTCH1 CUX2 CTPS2 IRS4 AK4 LDAH ATM COL4A5 SLC2A14 ALDOC IFITM3 SIAH3 NR4A2 TPBG HLA-DRB1 PDE4C N4BP2 CHL1 ARHGAP20 RAB11FIP2 WSCD1 CACHD1 EYA4 SHISA2 GALNT18 GPC4 ARRDC4 ATP11C ZFP36L2 NBPF14 SAMD5 RHOU GPC3 RSPO3 FAM89A LRRN1 ASXL3 FLRT2 BHLHE40 IFITM2 N4BP3 LRIG3 ESPN METRNL HILPDA BCO1 HK2 ARID3B GABRA3 NLRP2 RBBP7 CASZ1 STC2 FMR1 DMRTA1 WNT5B PFKFB3 SMIM43 GSX2 NR2F2 CNKSR3 NOG EPO SEC14L5 GULP1 ERBB4 SNTG1 HLA-DPB1 LIN28A BARX1 TEX15 LGI1 FGFR3 LHX5 CRABP2 PDK1 GALNT14 HIPK2 FGF11 SFMBT2 ZBTB16 PRPS1 LMX1A TBXAS1 SLC5A3 IL1RAPL2 MNMIP1 HSD17B2 CHN2 UVRAG EIF2S3 B4GALT6 PLA2G3 TRPM8 GJA1 ADA2 NOTCH2 HTR2C TRIM67 GBE1 CRX PRTG NLGN4X AMMECR1 KCNMA1 MAP3K1 POFUT4 TMEM132C GM2A TCERG1L PTCHD1 EPHA4 LMOD1 OTOF AP1S2 CCNG1 INSIG2 FADS1 EGLN1 RSPO2 TSPAN2 SLC2A3 PALLD HLA-DQB1 PSMD10 CLDN1 NR2F1 MED12L OTX2 PLOD2 CALB1 GYS1 STK26 KLHL3 LYPD1 ARX CAT PTPN14 WNT7B STC1 DIO3 RBM47 CCKBR PDLIM5 AHR BMPR1B ZDBF2 PLS3 WNT5A PXN TAFA5 ZFYVE16 GSTT1 BCL2 FKBP5 NECAB2 JARID2 EPOP PKIB FGFBP3 PCP4L1 ZNF681 VAX2 CPEB2 PUDP POTEF BMF DMRT3 RIMKLA TET1 RASSF8 FOXD1 PAICS RSPO1 SCD AJUBA ADRA2A MSMO1 GRIN3A SLC2A1 FGFR2 IGF1 ATP6V1B1 LAMP5 NDNF VSTM2A IER5L BMP7 RIMBP2 ZNF521 PLEKHH2 KLHL29 LRFN2 CPLX4 KLHL15 KCNIP4 ECEL1 NR3C2 BCAT1 MTUS2 BHLHE41 WNT8B FGF13
Column: 41467_2021_24775_MOESM8_ESM.xlsx-SFig_17-Unnamed_1

Genes (786): GRIA2 APOC3 NFASC DDX3Y ATP2B3 RASD1 TRMT9B DSC3 TMEM119 LZTS1 AGR2 KLF5 JUNB COL6A2 MLC1 STOM CHST10 KANK4 LAMA4 PLCL1 CCDC3 FOSB MMP9 CD24 LRFN5 NOMO3 IL4R FBLIM1 FABP1 HSPA2 EHD2 TTC29 MFNG SCRT1 TM4SF1 IRX3 MAPT ZC3HAV1L SLC6A17 HOXD11 DKK2 GAREM2 NEUROD6 ELAVL4 NHLH2 MADCAM1 KLHL13 STUM SPRY4 PHLDA1 ANXA2 PRDM8 SPRR1B NAPB TMEM151A CRISPLD2 MAOA KRT17 TFF1 GAL BCL11A SLCO5A1 VAMP8 CORO2B SCG2 ZNF502 ACP5 EDIL3 KCNQ3 NDST3 TRPV4 ZIC4 LHFPL4 NEFL SIX2 JUP PARM1 APOA4 FOXG1 NLGN4Y CLDN6 DLX1 SPARCL1 PLA2G2A APOE POMZP3 KRT14 PPP2R2C RNF112 DGKI GUCY1B1 TWIST1 SPON2 PLP1 ADCY1 AMER2 DOP1B FAIM2 EYA2 RPS4Y1 ELN PPP1R17 RPS6KL1 TFPI2 NPY EDNRA CDH1 ADAMTS1 NRSN1 STARD10 GBX2 PPL ALCAM CSGALNACT1 ITM2C TGFB1I1 REEP1 RTN1 PMP22 GAS2 SSTR2 TWIST2 BGN RET FZD10 CNMD VTN AVP GABRP KCNJ9 MYOF COL17A1 LDB3 CPQ ANXA1 NCAM2 SERPINF1 OLFML3 MAPK8IP1 CYRIA FGF8 LRRC7 AKR1C1 DPP10 MFSD6 VWC2 MPZL2 C1QL3 SNAI2 SNCG RAB26 TBX5 LRRC61 LUM SLC44A3 SRSF5 PDGFRB GDPD5 HECW1 CTSF EPYC COL1A1 MPPED2 C1QL1 PLP2 NFIB DBNDD1 MT1G IRX2 GDF15 P3H3 AGT S100A10 OLIG3 SLC6A1 B3GAT1 TAGLN2 NTSR1 CRHR2 CACNA1G FBLN2 CYP4V2 PLCH2 ACHE KRT6A SCG3 SPHKAP TMTC1 UGT2B11 FOS MYH14 FNDC5 MYT1 HOXA10 COL14A1 ANK1 USP9Y ROBO1 NUPR1 SLA STOX1 PSD3 CNTNAP4 GRIK3 MTTP TPPP3 PRRX2 TBX3 FOLR1 PHYHIP ISL1 ISLR2 CSPG4 BRINP3 CFB NTS NEUROD2 RPH3A SLC37A1 MATN4 PITX1 MSRA HES6 GPM6B ZCCHC12 KANK2 COL9A3 PCDH20 SHOX2 KIF19 MT1H COLEC12 RARG LGALS1 CLU NPR3 PERP TYRP1 C1orf216 HOXA11 IGFBP7 SH3PXD2A CRH AFAP1 PLPPR1 OPTN CAMKV ZHX3 WDR47 SYT3 CDH3 RAB25 SH3BP5 ELMOD1 SNCAIP DNM3 KCNH7 INA SFXN3 IER2 CBLN2 NXPH4 PLXNA4 CHST2 SCN2A STRIP2 CHRNA3 SCUBE2 TEKT1 SLC40A1 SOD3 SCARA3 ST6GAL1 COL11A2 THSD1 THNSL2 GPX7 PDE2A CDC42BPG CD248 LDHA SERPINF2 TNFRSF19 NPTX1 HOXD12 S100A6 ZNF354C THRB CCDC170 SLC17A7 NEUROG2 CKB ARHGDIB FREM1 KDR IGSF3 AQP1 PRKCE HS3ST2 RCAN1 BACH2 NAIP RORB CD44 TUSC1 CABLES1 BMP4 TGFB3 COL23A1 UTY NID2 HAND2 KRT19 NHLH1 PCDHB5 DDC UNC13A ABCA1 GADD45A KITLG KRT6B RASA4 LGI2 CHGA PLCE1 RBP2 GSTA2 ASIC4 ESRRG CORO2A SLC15A2 CYP27A1 PDGFRA EPHA5 GFRA2 ZEB2 APC2 ANPEP MYO5B ADCYAP1R1 P2RX3 TES SH3GL2 SCHIP1 CPT1A KCNE1 SPTBN4 NRG1 EPHB1 TPM2 CELF4 TBX2 F11R KALRN WIF1 STMN2 COL12A1 DLGAP3 COL6A3 RTN4RL2 ERBB3 SPINT1 ZHX2 AKAP12 KRT15 DLL4 GASK1B SLC6A15 ANXA3 E2F1 RAMP3 C3 PENK RLBP1 IGFBP6 PLAU RASGEF1B FAM216B KCND3 SLPI ATOH7 FGG ECHDC3 DAW1 PHGR1 HEY1 DRAXIN ADD2 CELF3 WNT3 EZR AKR1C2 MMP2 RSPH1 HSPA12B GRIA1 FRZB ADCYAP1 SLC18A2 AKAP6 GPX3 TRH DSP PRSS12 ENPP2 PROCR ECRG4 IGFL2 SLC1A3 SERPINB2 FN1 APOB KRT8 FGA COL13A1 AK5 CCDC81 ARHGEF3 NEURL1B FLNC CHGB L1CAM AHSG WNT6 HSPA12A LRRC3B SERTAD4 COL3A1 COL9A1 ST14 CDCA7 CFAP251 SULT1E1 FKBP11 GADD45G MYB LYPD6B HOATZ INSYN1 SCN3B VSTM2B HMOX1 AFF3 TSPO TFF3 LMX1B CD68 ISM2 TF PRKCD NCAM1 CNTN1 VEGFC GREM1 FGFBP2 CPVL SPRR2D PCSK2 CALB2 LGALS3 GAP43 CRIP2 GPR37 NSG2 S100A11 PCSK9 EGFR CNIH2 IL11RA TNC STX1A CYP26B1 MTSS1 BCAN FABP6 HPX HKDC1 PCDH18 PLXND1 TOX2 OLFM1 RHOJ SYN2 MYO16 DLL3 RBFOX3 FMOD PHACTR3 GRAMD2B PLXNA2 RUNDC3A TMEM229B NTRK3 ELFN2 BHLHE22 IRX1 TMOD2 ONECUT2 KRT16 SLC13A4 ISLR FBLL1 PCOLCE GLT8D2 ZFPM2 GPNMB MYL9 SLC1A2 SLIT1 NRXN1 KIF21B WNT4 KLHDC8A TGFBI TSPYL5 CSMD2 APCDD1 CPLX1 MYT1L POU4F2 DYNLT5 PTPRC ANXA4 UGT2B4 S100A8 KCNA6 ACSS1 PLBD1 EVA1A ADAMTS3 AK1 ROBO2 ST18 PLPPR4 VSX1 NGF EBF3 NRP2 DLK1 THSD7A BMP5 MAOB TACSTD2 CDH17 APOA2 COL5A1 HPN SEMA3C SELENOP SERPINA7 GRM2 DLC1 RBP1 SYNPO POU4F1 MMP14 NRCAM EPCAM ADGRG1 IGFBPL1 TRPC6 NPNT CA12 NEFM SRRM4 HES5 OLFML2B CLDN4 CBR1 SYT7 COL8A2 PRRX1 ME3 GALNTL6 SERPINE1 SHF CXCL14 EMP1 SLC6A20 GRIA4 SERPINA6 DDN TAGLN3 C1QTNF5 ATP1A3 OSR1 CYP1B1 EMILIN1 PCDH8 ZNF880 RAB3B CCDC80 TMTC2 ADAM11 CA9 DPP4 ACAP3 F2RL1 AP3B2 COL16A1 B3GALNT1 LAMC2 RASL11B MDGA1 TRIL MFAP4 MME PPP1R16B SVOP CPLX2 NCAN IRX5 FCGRT PRSS35 DISP2 SHD LRRN3 CNTN2 TPM1 SYT4 KLHL35 CHSY3 MGLL CYTL1 CACNG8 NFIA RHBDL3 ZBTB18 MEP1A DAB1 MGP CHRNB4 INSM2 FGB APOA1 CNR1 STMN4 ADAMTSL1 ADAM19 GABBR2 NPTX2 LITAF PLG PLAT ALX4 SPTBN2 TMEM176B NEK11 PDLIM1 PALM LRRC17 NMRK2 CPAMD8 PTPRZ1 TOX IGF2 PITX2 GRK5 GOLGA7B PREX1 CLCN4 SPP1 INSM1 BSN BCHE F2 COL1A2 LOC389831 CPNE4 COL5A2 SPMIP6 CAPG HEYL NSMF POSTN UBD EBF1 THBS1 DOK5 CACNA1E NFIX TUBB2A FIBIN DCN FBXL16 ITGA2 FSTL1 BAALC ACTA2 ZFP28 KLHL1 PRPH DISP3 DUSP26 AQP3 TMEM176A NPTXR RBP4 ANK2 SERPINI1 MATN2 PSD2 ZFY PNISR CLMP ZNF501 SMOC2 PTN ALPK1 CTSK ITM2A ZNF528 SEMA6D BEGAIN ZNF229 PID1 RGS10 SLC39A12 LTBP2 GABRB3 SPINK1 RTN2 SOSTDC1 ACTL6B OLFM3 DRC4 COL9A2 IFIT1 CRYAB SEZ6L ELK3 KCNIP3 ITGB5 HEG1 PEA15 NTRK1 GNRH2 COL15A1 CSRP1 IGFBP3 SDC1 STOML3 SPRR3 EGFL6 ALDH1A1 DCAF5 ZIC1 LAMB3 PRND S100A14 VXN TMEM163 ZNF804A LRRC55 EIF1AY WFIKKN2 PAPPA2 EMX1 ABLIM3 LMO3 IFI44 DRD2 SEZ6 SMPD3 CP EMID1 MGARP FMO1 LMO7 GPR12 SPAG6 A2M DKK1 KCNK3 BARHL2 FBXO32 DDR2 DKK3 EGR1 TPD52L1 S100A9 ALB NEUROD1 TYR NELL1 KRT1
Column: 41467_2021_24775_MOESM8_ESM.xlsx-SFig_17-Unnamed_2

Genes (21): PDLIM5 GJA1 PAICS CHL1 FGFR2 GULP1 GSTT1 ALDH1A3 HLA-DRB1 INSIG2 ERBB4 LMX1A HLA-DQB1 GRIN3A NR3C2 NR4A2 ATM NOTCH2 HTR2C ADRA2A JARID2
Column: 41467_2021_24775_MOESM8_ESM.xlsx-SFig_17-Unnamed_9

Genes (12): BCL2 ARX CUX2 HSD17B2 FMR1 IGF1 GABRA3 HLA-DRB1 ADRA2A NLGN4X PTCHD1 HTR2C
Column: 41467_2021_24775_MOESM8_ESM.xlsx-SFig_17-Unnamed_10

Genes (6): LMX1A HTR2C FMR1 NR4A2 EPHA4 CALB1
Column: 41467_2021_24775_MOESM8_ESM.xlsx-SFig_17-Unnamed_11

Genes (13): COL6A1 LAMA2 LAMB2 AGRN COL4A2 CCL16 LAMC1 TINAGL1 HSPG2 COL6A2 COL1A1 COL6A3 BGN
Column: 41467_2021_24775_MOESM8_ESM.xlsx-SFig_21-Unnamed_14

Genes (11): LAMA2 COL4A2 COL6A2 TINAGL1 HSPG2 AGRN LAMC1 COL6A3 LAMB2 COL6A1 CCL16
Column: 41467_2021_24775_MOESM8_ESM.xlsx-SFig_21-Unnamed_16

Genes (35): LGALS9 VWF LMAN1 COL6A1 COL6A3 GPC1 ELANE POSTN COL1A1 SBSPON COL14A1 C1QB HYAL2 SPARC COL6A2 VCAN HAPLN1 NCAN FBN1 FMOD PRELP ELN LUM S100A16 FBN2 LAMA3 S100A10 ANXA5 COL4A3 TGFBI SPOCK2 LGI2 LGALS1 BCAN NELL2
Column: 41467_2021_24775_MOESM8_ESM.xlsx-SFig_21-Unnamed_37

Genes (45): BMPER FGB FGA LGALS3 PLG LOXL3 COL15A1 VWA1 LOXL2 HRG FBLN1 LGALS1 LAMA1 LAMB2 FGG PZP COL6A3 NID2 AGRN LMAN1 LAMA4 SERPINH1 F13A1 COL4A1 LAMA5 VTN LAMC1 PLOD2 ANXA7 PLOD1 PLOD3 HSPG2 FN1 NID1 P4HA2 KNG1 LAMB1 ITIH4 SPARC P4HA1 HCFC1 COL4A2 TINAGL1 COL18A1 PXDN
Column: 41467_2021_24775_MOESM8_ESM.xlsx-STable_2-Unnamed_1

Genes (94): ANXA1 ASPN LGI2 VWA1 LAMC1 PLXNA4 FMOD FGG CLEC2L NID1 LGI1 HSPG2 CSPG5 VCAN TNR CST3 EGFLAM OTOG ITIH5 FBN1 SPARCL1 LUM TGM2 ANXA2 SBSPON LAMA1 CCL16 SPOCK2 OGN S100A1 COL14A1 FN1 COL1A2 COL18A1 LAMC3 LAMB1 TINAGL1 TGFBI COL4A3 FBN2 LAMA4 S100A10 HYAL2 BGN CTSD COL4A6 COL4A1 ADAM11 GPC1 COL6A1 S100A14 ADAM22 LAMB2 AGRN DCN ADAM23 ANXA5 S100A11 LAMB3 LGALS1 LAMA2 ELANE BCAN SPARC NID2 LGI3 COL1A1 COL5A2 PRELP COL7A1 COL12A1 PTN SERPINH1 NCAN LAMA3 COL4A5 CBLN1 COL4A2 NELL2 ANXA6 IGFBP7 FGA COLEC12 SEMA7A HAPLN1 COL6A2 PLXNA1 COL6A3 VWF CLEC12A POSTN S100A16 FGB SLIT2
Column: 41467_2021_24775_MOESM8_ESM.xlsx-STable_2-Unnamed_5

Paper: PMC8342542 (part 1 of 6)
